Gene lists read by software from the paper's tables and supplementary files (Rummagene). Names were converted to human gene symbols, whatever the organism studied; row order is not kept.

Genes (5): CYP1A1 POLE2 POLD3 ALDH3A2 CYP3A43
Column: 1471-2164-13-54.nxml--Unnamed_0
Caption: was used to examine, at the gene level, the leading-edge pathways identified above. Table **2**  Genes a present in at least four of the pathways analyzed in Table 1, using gene and protein expression data togetherPD culturesBRAFPPP3CCCDC42PAK1

Paper: PMC3295679
